Paper: PMC9520724
Source: Rummagene, which extracts columns of genes from supplementary tables. Genes are given as human symbols even where the study used another organism, and not in the table's order.

Column: fgene-13-917344.nxml--Description
Caption: gene marker levels in HNSC samples by examining the TIMER website. As shown in **Table 3**  The relevance between INMT and the biomarkers of immune cells in HNSC was analyzed utilizing the Timer platformcorB cellCD79ACD8+ T cellCD8BDendritic cellNRP1CD1CHLA-DPA1HLA-DRAHLA-DQB1HLA-DPB1M1 MacrophageIRF5NOS2M2 MacrophageVSIG4CD163MonocyteCD86Natural killer cellKIR3DL3KIR3DL2KIR3DL1KIR2DL4KIR2DL3KIR2DL1NeutrophilsITGAMCEACAM8T cell (general)CD3ECD2T cell exhaustionLAG3HAVCR2GZMBPDCD1TAMIL10CD68TfhIL21Th1STAT4IFNGIL13Th2STAT6STAT5ATh17IL17ATregCCR8STAT5BTGFB1
Genes (41): HLA-DPB1, HAVCR2, CEACAM8, KIR2DL4, CD8A, IL21, KIR3DL1, CD1C, STAT5A, LAG3, STAT5B, HLA-DQB1, HLA-DRA, CD163, STAT6, IL10, STIM1, KIR2DL3, IL13, TGFB1, IL17A, CD68, VSIG4, STAT4, CD3E, KIR2DL1, IFNG, CCR8, CD86, CD79A, HLA-DPA1, ITGAM, KIR3DL3, IRF5, NRP1, KIR3DL2, PDCD1, NOS2, CD2, GZMB, CD8B
